Paper: PMC11968539
Source: Rummagene, which extracts columns of genes from supplementary tables. Genes are given as human symbols even where the study used another organism, and not in the table's order.

Column: 10735_2024_10324_MOESM3_ESM.docx-0-Gene
Genes (14): BUB1 CBX2 CDCA2 CDCA8 CENPA CTSV IQGAP3 KIF18B KIF4A NUF2 PBK SGO2 TRIP13 UBE2C
